Paper: PMC11623951
Gene lists read by software from the paper's tables and supplementary files (Rummagene). Names were converted to human gene symbols, whatever the organism studied; row order is not kept.

Column: jciinsight-9-178768-s095.xlsx-4B-Gene
Genes (10): SPNS3 CYB5D2 SPNS2 GGT6 ZZEF1 UBE2G1 ALOX15 MYBBP1A SMTNL2 ANKFY1
